Paper: PMC9931756
Source: Rummagene, which extracts columns of genes from supplementary tables. Genes are given as human symbols even where the study used another organism, and not in the table's order.

Column: 41398_2023_Article_2356.nxml--Target
Genes (5): CEP290, DMD, MFSD8, RPE65, SMN2
